Source: Rummagene, which extracts columns of genes from supplementary tables. Genes are given as human symbols even where the study used another organism, and not in the table's order.

Genes (13): ANK3, CFTR, EYA1, FRAS1, HIVEP1, IQGAP1, KRT84, MIER1, MTHFS, NR3C2, PCNT, SGK1, WDR19
Column: 1471-2350-9-49.nxml--Unnamed_1; 1471-2350-9-49.nxml--Gene
Caption: Table **3**  Replication data of 16 SNPs significantly associated with renal traits on the FHS 100 K chip in 8,717 white participants at ARIC visit 4MIER1WDR19(BC047601)HIVEP1ANK3KRT84MTHFSgene desertFRAS1NR3C2SGK1CFTREYA1BC047388(GLIS3)IQGAP1PCNT

Paper: PMC2430944
